Gene lists read by software from the paper's tables and supplementary files (Rummagene). Names were converted to human gene symbols, whatever the organism studied; row order is not kept.

Genes (5): GAPDH IL18 LY96 NLRP3 TLR4
Column: main.nxml--Genes
Caption: Primer sequence used for RT-PCR analysisTLR4MD2P65NLRP3ASCCaspase1IL1βIL18GAPDH

Paper: PMC10561045
